Paper: PMC10312975
Gene lists read by software from the paper's tables and supplementary files (Rummagene). Names were converted to human gene symbols, whatever the organism studied; row order is not kept.

Column: nihpp-rs3026818v1.pdf-13-Unnamed_0; nihpp-rs3026818v1.pdf-19-Unnamed_0
Genes (15): COMMD2 COMMD6 CCDC93 VPS26C COMMD4 COMMD8 COMMD7 COMMD10 COMMD3 COMMD1 COMMD9 COMMD5 CCDC22 DENND10 VPS29

Column: nihpp-rs3026818v1.pdf-15-Unnamed_0
Genes (6): VPS26C CCDC22 DENND10 VPS29 VPS35L CCDC93

Column: nihpp-rs3026818v1.pdf-16-COMMD4
Genes (9): COMMD3 COMMD6 COMMD9 COMMD1 COMMD5 COMMD7 COMMD10 COMMD2 COMMD8
